Gene lists read by software from the paper's tables and supplementary files (Rummagene). Names were converted to human gene symbols, whatever the organism studied; row order is not kept.

Genes (8): C3, C7, C6, C12orf57, C2, C9, C4A, C5
Column: main.nxml--Strain
Caption: Twelve cefotaxime- and/or carbapenem-resistant isolates were obtained from six currency coin pooled samples (**Table 1**)  Antibiotic susceptibility testing results and phenotypic and genetic characteristics of the isolates obtained in this studyAMXC1C2C3C4C5C6C7C8C9C10C 11C12

Paper: PMC7502170
